Paper: PMC10799456
Gene lists read by software from the paper's tables and supplementary files (Rummagene). Names were converted to human gene symbols, whatever the organism studied; row order is not kept.

Column: 12864_2023_Article_9888.nxml-Table_1-Gene; 12864_2023_Article_9888.nxml-Table_1-Gene_ID
Genes (16): ADH1C ANKS4B BPIFB1 CTNND2 EDN3 F7 GJB1 HGF KRT4 NTS OR51E1 OR51E2 PRKCB PRR15L SERPINB11 VIL1

Column: 12864_2023_Article_9888.nxml-Table_2-Gene
Genes (41): B4GALNT2 CCL5 CDC50B CDH11 CDH12 CES4A COL5A1 COL8A1 CSF2 DDX3Y EIF1AY EVI2B FGF5 GALNT16 HAS2 IL6 JPH2 KDM5D KIRREL3 KLHDC9 KRT34 KRTAP2-3 LINGO2 MMP19 NLGN4Y NTSR1 PDCD1LG2 PNMA8A PTX3 RHOD RNF182 RPS4Y1 SFRP5 TMSB4Y TNFAIP6 TNFSF14 USP9Y UTY ZFY ZNF22 ZNF738

Column: 12864_2023_Article_9888.nxml-Table_2-Gene_ID
Genes (42): B4GALNT2 CCL5 CDC50B CDH11 CDH12 CES4A COL5A1 COL8A1 CSF2 DDX3Y EIF1AY EVI2B FGF5 GALNT16 HAS2 IL6 JPH2 KDM5D KIRREL3 KLHDC9 KRT34 KRTAP2-3 LINGO2 MARCHF4 MMP19 NLGN4Y NTSR1 PDCD1LG2 PNMA8A PTX3 RHOD RNF182 RPS4Y1 SFRP5 TMSB4Y TNFAIP6 TNFSF14 USP9Y UTY ZFY ZNF22 ZNF738
